Paper: PMC6499313 (part 1 of 2)
Source: Rummagene, which extracts columns of genes from supplementary tables. Genes are given as human symbols even where the study used another organism, and not in the table's order.

Column: supp_gr.241315.118_Supplemental_Table_S1.xlsx-Description-Supplementary_Table_S1
Caption: Supplemental Material
Genes (7): HNRNPH1 HNRNPK HNRNPL PTBP1 SRSF1 SRSF2 SRSF3

Column: supp_gr.241315.118_Supplemental_Table_S1.xlsx-GEO_Number-RNA-seq
Caption: Supplemental Material
Genes (8): HNRNPH1 HNRNPK HNRNPL PTBP1 SRSF1 SRSF2 SRSF3 TRA2A

Column: supp_gr.241315.118_Supplemental_Table_S1.xlsx-SRSF1-gene_symbol
Caption: Supplemental Material
Genes (1730): AARS2 AARSD1 AASDH ABCA10 ABCA5 ABCA6 ABCC3 ABCC6 ABCD4 ABHD18 ABI1 ABI2 ABITRAM ABLIM1 ACACA ACADM ACADVL ACAP1 ACHE ACIN1 ACLY ACO1 ACOT9 ACRBP ACSF2 ACSL1 ACSM2A ADAMTSL4 ADARB1 ADCY7 ADD3 ADGRG6 ADGRV1 ADH6 ADK ADNP ADPGK AFDN AFMID AGAP1 AGL AGPAT1 AGTRAP AHCTF1 AIP AKAP11 AKAP17A AKAP8 AKAP9 AKR1A1 AKT2 ALAS1 ALAS2 ALDH1L1 ALDH3A1 ALDH6A1 ALG13 ALKBH2 AMHR2 AMMECR1 AMMECR1L ANAPC10 ANAPC16 ANAPC7 ANGPTL1 ANKHD1 ANKIB1 ANKRA2 ANKRD12 ANKRD16 ANKRD17 ANKRD27 ANKRD52 ANKRD9 ANKS6 ANXA7 AP1G2 AP1M2 AP2M1 AP3M1 APAF1 APBB2 APEX2 APLP2 APOBEC3G APOC1 APOL3 APOO APPL2 ARAP1 ARAP3 AREL1 ARHGAP1 ARHGAP12 ARHGAP21 ARHGAP25 ARHGEF1 ARHGEF11 ARHGEF12 ARHGEF25 ARHGEF40 ARHGEF7 ARID4A ARID4B ARIH2 ARL14EP ARMC10 ARNT ARPC4 ARPP19 ARRB2 AS3MT ASB1 ASB3 ASCC2 ASGR1 ASH2L ASPH ASPM ASXL1 ATAD3B ATE1 ATG13 ATG4C ATG4D ATG5 ATG9A ATM ATOX1 ATP13A2 ATP2C1 ATP5PB ATP7A ATP7B ATPAF1 ATPSCKMT ATR ATRIP ATRX ATXN2L ATXN3 AUP1 AURKA AXIN2 AZIN1 B4GALNT4 BAG4 BAG6 BAIAP2 BAX BAZ1A BBS4 BCL2L12 BCL7B BCLAF1 BCOR BCORL1 BCS1L BIRC6 BLOC1S5 BLTP1 BLTP2 BMAL2 BMF BOD1 BOK BOLA3 BORA BPTF BRCA1 BRD8 BTBD3 BTF3L4 BTLA BTN2A1 BTN3A1 BTN3A2 C1RL C1orf50 C21orf58 C2CD2 C2orf76 C4A C5 C5orf22 C8B C8orf76 CA5A CABIN1 CACNA2D4 CAD CADPS2 CALU CAMK2G CAMLG CAPN7 CARD10 CARD8 CARM1 CASK CASP2 CASP8 CC2D1B CCDC112 CCDC134 CCDC138 CCDC169 CCDC18 CCDC28B CCDC77 CCDC88A CCHCR1 CCM2 CCNC CCNF CCNI CCNK CCNL1 CCNT1 CCNYL1 CCT7 CD163L1 CD164 CD302 CD33 CD3D CD40 CD46 CD55 CDC14B CDC16 CDC25C CDC42BPA CDC42SE1 CDC45 CDC7 CDCA7L CDIPT CDK5RAP2 CDR2 CDYL CELF1 CENATAC CENPA CENPE CENPH CENPK CENPL CENPM CENPO CENPP CEP152 CEP250 CEP290 CEP350 CEP43 CEP44 CEP72 CERS5 CERT1 CES3 CFAP251 CFAP298 CFAP36 CFLAR CHAF1A CHCHD7 CHD1L CHD3 CHD6 CHD9 CHDH CHEK1 CHEK2 CHFR CHID1 CHRNB1 CHTF8 CIAO2A CIP2A CKAP2 CKLF CLASP1 CLCN3 CLDN12 CLK2 CLN3 CLPTM1L CLSPN CLSTN1 CMC1 CMC2 CNEP1R1 CNN2 CNNM2 CNOT2 CNOT7 CNPY3 CNPY4 CNTRL COL12A1 COL27A1 COL4A5 COL4A6 COMMD4 COMMD9 COP1 COPE COQ4 COQ6 COQ8B COX20 CP CPAP CPED1 CPNE1 CPNE7 CPSF6 CRACR2A CRAMP1 CRAT CREB3L4 CREBBP CRELD1 CRELD2 CRTC2 CRYL1 CRYZ CSDE1 CSNK1A1 CSNK1G3 CSPP1 CTDNEP1 CTNND1 CTNS CTPS2 CTTN CUL3 CUL9 CWF19L1 CYB5A CYBC1 CYP19A1 CYP27A1 DAGLB DAP3 DARS2 DBF4B DBNL DBT DCAF10 DCAF11 DCAF17 DCAF8 DCLRE1B DCUN1D2 DDC DDIAS DDO DDR1 DDX31 DDX42 DDX52 DDX54 DDX59 DEDD2 DENND1A DENND2B DENND4A DEPDC1B DESI2 DGLUCY DHPS DHRS11 DHTKD1 DHX29 DHX30 DHX35 DHX57 DIAPH1 DIAPH3 DIS3 DLG1 DLGAP5 DMAC2 DMAC2L DMD DMKN DMPK DMXL1 DMXL2 DNAAF2 DNAH14 DNAH8 DNAJA3 DNAJC19 DNAJC2 DNAJC25 DNAJC25-GNG10 DNAJC5 DNAJC7 DNAJC8 DNM1L DNM2 DNMT1 DNMT3A DOCK5 DOK3 DOLPP1 DPH3 DPH6 DPH7 DPP7 DRAM2 DRC8 DROSHA DSN1 DTX3 DUS4L DVL3 DXO DZIP1 EAF2 ECD ECHDC1 ECHDC2 ECT2 EDEM2 EDRF1 EED EEF1AKMT1 EEF1AKMT2 EFCAB14 EFHD2 EGLN1 EHBP1 EHMT1 EIF1AY EIF4A2 EIF4E2 EIF5A2 EIF6 ELK1 ELL ELOVL7 ELP2 ELP6 EML2 EMSY ENO2 ENOPH1 ENOSF1 ENOX2 ENTPD5 ENTPD6 ENTR1 EPB41L1 EPB41L5 EPN1 ERAP1 ERAP2 ERCC2 ERI1 ERI2 ESYT1 ESYT2 ETV4 EXOC6 EXOSC2 EXOSC3 EXOSC9 EYA3 EZH1 EZH2 F2 FAHD2A FAHD2B FAM111B FAM120B FAM13B FAM178B FAM184A FAM193A FAM193B FAM20B FAM219B FAM53B FAM91A1 FAN1 FANCA FANCB FANCG FANCI FANCL FAR1 FAS FASTKD3 FAXDC2 FBRSL1 FBXL12 FBXL3 FBXL4 FBXL6 FBXO22 FBXO38 FBXO44 FCGR2A FCHO1 FCHO2 FGFR1OP2 FGFR3 FGGY FHIP1B FIG4 FIP1L1 FKBP15 FLAD1 FLNA FLNB FLVCR1 FMNL2 FMO5 FMR1 FN1 FNBP1 FNBP4 FNIP1 FOSL1 FOXM1 FOXN2 FOXN3 FOXRED2 FRA10AC1 FRYL FSTL4 FTSJ1 FTSJ3 FUBP3 FXR1 FXYD2 FYN GABARAPL2 GAK GALNT7 GANC GAPVD1 GATA1 GATB GBA2 GCC2 GCFC2 GCKR GCN1 GDA GEMIN7 GFI1B GFM2 GGA2 GGA3 GGCT GGT1 GIGYF2 GINS1 GIPC1 GK GK5 GKAP1 GLIPR1 GLYCTK GLYR1 GMFB GNB5 GOLGA2 GOLGA4 GOLM2 GOLT1B GON4L GPANK1 GPBP1 GPBP1L1 GPCPD1 GPR107 GPR180 GPS2 GPSM2 GPX8 GRAMD1A GRB10 GRIPAP1 GSAP GSTM3 GTF2IRD1 GTF3C1 GTPBP2 GTPBP8 GTSE1 GUF1 GUSB HAAO HACL1 HAGH HAUS4 HAUS7 HDAC1 HDAC5 HEATR5A HEATR5B HECTD1 HECTD4 HELLS HELQ HELZ HEPH HERC1 HERC3 HEXIM2 HIF1A HIPK3 HIRIP3 HMCES HMGCS1 HMGN1 HMGN5 HMGXB4 HMMR HNMT HNRNPA2B1 HNRNPD HNRNPDL HNRNPH1 HNRNPH3 HNRNPR HP1BP3 HPS3 HPS4 HPS5 HRAS HROB HSCB HSF2 HSPA14 HUWE1 HYCC1 IBTK ICE2 IDI1 IDS IFFO2 IFI44 IFI44L IFRD2 IFT122 IFT20 IFT46 IFT52 IFT80 IFT88 IGF2BP2 IKBKB IKZF1 IL17RB IL17RC IL17RE IL4I1 ILF3 IMMP1L IMPA1 IMPDH2 ING4 INPPL1 INTS3 INTS9 IP6K2 IQCB1 IQGAP3 IRAG2 IRF3 ISCU ISOC2 ITGA6 ITGAE ITGB1BP1 ITGB3BP ITIH1 ITM2A ITM2C ITPRID2 JMJD8 JOSD2 KANSL3 KAT5 KAT6A KAT7 KBTBD3 KCTD20 KCTD3 KCTD7 KDM1A KDM1B KDM4B KDM5A KDM5B KDM6A KEL KHDRBS1 KIAA1191 KIAA1217 KIF13A KIF15 KIF1B KIF21A KIF21B KIF23 KIF2C KIFC3 KLC4 KLHDC10 KLHDC4 KLHL18 KLHL20 KLHL23 KLHL24 KLHL42 KMT5C KNOP1 KNTC1 KRABD4 KRABD5 KREMEN1 KRIT1 KRR1 KTN1 KYAT1 KYAT3 LAMP2 LARP4 LARS1 LARS2 LAS1L LAT2 LBR LCAT LCMT1 LDAH LEF1 LETMD1 LGALS8 LGR5 LIN7A LIX1L LMAN2L LMBR1 LNPK LPCAT2 LRCH3 LRIF1 LRIG1 LRP11 LRP8 LRRC28 LSM1 LSM14A LTAP1 LTB LTBP4 LUC7L LY75 LY9 MACROD1 MAD1L1 MADD MAGI1 MAGOH MAN2C1 MANBA MANBAL MAP2K6 MAP3K3 MAP3K4 MAP3K8 MAPK8 MARF1 MAST2 MATR3 MAVS MAX MAZ MBD1 MBD4 MBNL1 MBOAT7 MCM3AP MCM6 MCPH1 MCTP1 MDC1 MDM2 MDN1 MECOM MECP2 MED1 MED13 MED15 MED23 MED24 MEF2C MEF2D MEGF8 MEIOB MELK METTL13 METTL22 METTL26 METTL3 MFF MFGE8 MFN2 MFSD8 MGRN1 MIA2 MIIP MIS18BP1 MITD1 MKI67 MKNK1 MLLT10 MLX MLXIP MLXIPL MMAB MMS19 MMS22L MORF4L2 MORN4 MOSPD1 MPHOSPH8 MPHOSPH9 MPI MPRIP MPV17L MR1 MRM3 MRPL18 MRPL2 MRPL22 MRPL9 MRPS10 MRPS18C MRPS6 MRRF MS4A3 MSANTD2 MSH5 MSL1 MST1 MT1G MTDH MTERF4 MTF2 MTIF2 MTMR1 MTMR12 MTMR14 MTMR2 MTMR6 MTO1 MTR MTRES1 MTRR MUC1 MXRA7 MYCBP MYCBP2 MYEF2 MYH10 MYL6 MYNN MYO18A MYO19 MYO1B MYOM3 NAA25 NAA35 NADK2 NADSYN1 NAE1 NAGK NAGPA NAP1L4 NASP NAV1 NAV2 NBEAL2 NCAPG2 NCKIPSD NCOA1 NCOR1 NCOR2 NDC1 NDEL1 NDRG2 NDUFS1 NECAB3 NEDD4 NEDD4L NEIL2 NEK1 NEMF NETO2 NEU3 NEURL4 NF1 NF2 NFATC3 NFS1 NFYA NGLY1 NHSL1 NICN1 NID1 NIF3L1 NINL NIPA2 NIPBL NIT1 NLE1 NMRAL1 NMT2 NOCT NOL8 NPHP3 NPM1 NPRL3 NQO1 NR2C2AP NREP NRM NSD2 NSMF NSRP1 NSUN2 NT5C3A NTAN1 NTPCR NUB1 NUBP1 NUBP2 NUMA1 NUMB NUP155 NUP188 NUP42 NUP58 NUP62 NUP85 NUP88 OARD1 OCEL1 OCRL ODAM ODF2 OFD1 OGFOD3 OGT OMA1 OPA1 OPLAH OPN3 ORC4 ORMDL1 OS9 OSBP2 OSBPL3 OSBPL6 OSBPL9 OTUD3 PABIR2 PACC1 PAH PALM PAM PAN2 PANK1 PANK4 PAQR3 PARD3 PARP16 PATL1 PBRM1 PCBP2 PCED1A PCGF3 PCIF1 PCK2 PCLAF PCM1 PCMTD1 PCNT PCSK6 PCYT2 PDCD10 PDE3B PDE4DIP PDE8A PDK1 PDS5B PEMT PEX19 PEX2 PEX26 PEX5 PFAS PGAP3 PGBD1 PGF PGPEP1 PHF1 PHF14 PHF20 PHF21A PHF3 PHF8 PHKB PHLDB1 PHLDB3 PHTF2 PHYKPL PI4KB PIAS2 PICALM PICK1 PIGA PIGF PIGN PIK3C2A PIKFYVE PIP4K2C PITHD1 PITPNM2 PIWIL4 PKD1 PKDCC PKN3 PLBD2 PLCB1 PLCD1 PLCXD1 PLD1 PLEC PLEKHA6 PLEKHA8 PLEKHJ1 PLEKHM2 PLGRKT PLRG1 PLTP PMS1 PNISR PNKD PNPLA2 POC1A POGZ POLA1 POLB POLE POLE2 POLG POLH POLK POLL POLQ POLR1B POLR1D POLR2D POLR2E POMGNT1 POP4 PPFIBP2 PPHLN1 PPIP5K2 PPM1F PPM1K PPOX PPP1R12A PPP1R12C PPP1R2 PPP1R37 PPP1R7 PPP2R5C PPP3CC PPP4R1 PPP6R1 PPP6R2 PPP6R3 PPRC1 PPT1 PPT2 PPWD1 PQBP1 PRC1 PRDM2 PRDM4 PRDX4 PREPL PRIM1 PRKAB2 PRKAR2A PRKCD PRMT2 PRMT3 PRORP PROSER1 PRP4K PRPF3 PRR14 PRRC2B PRRC2C PRXL2C PSEN2 PSMD4 PSMD6 PSMG1 PSMG4 PSTK PTAR1 PTBP3 PTCHD4 PTK2 PTP4A3 PTPA PTPMT1 PTPN3 PTPRC PUF60 PUM1 PUM2 PUS3 PUS7 PUS7L PVR PYCR1 PYROXD2 QPCTL QPRT QRSL1 QTRT1 QTRT2 R3HDM1 R3HDM2 RAB11FIP1 RAB11FIP5 RAB17 RAB1A RAB22A RAB23 RAB34 RAB3IP RAB9A RABGEF1 RACGAP1 RAD1 RAD51 RAF1 RAI14 RALGAPA1 RALGAPA2 RALGDS RALGPS1 RALGPS2 RALY RAPGEF1 RAPGEF6 RASA4B RASGRP1 RBCK1 RBM10 RBM23 RBM38 RBM39 RBM42 RBM5 RBM6 RBMXL1 RBPJ RBSN RC3H1 RC3H2 RCC1 RCCD1 RCE1 RCOR3 RDM1 RECQL4 RECQL5 RELA RELL2 REPS1 RERE RESF1 RETREG3 REV1 RFC1 RFC2 RFC5 RFFL RFWD3 RFXANK RGN RHBDD2 RHBG RHOQ RHOT1 RHOT2 RIC1 RICTOR RIDA RIF1 RILP RINL RIOK3 RIPK1 RIT1 RLIM RMC1 RMDN1 RMND1 RMP64 RNASET2 RNF123 RNF128 RNF14 RNF157 RNF181 RNF2 RNF34 RNH1 RNMT ROBO1 RPAIN RPRD2 RPS6KC1 RPUSD1 RPUSD3 RRBP1 RRN3 RRP1 RSRC2 RSRP1 RTKN RTN2 RTTN RWDD3 RXRB SAAL1 SAMD4A SAMHD1 SAP130 SAT2 SAV1 SBNO1 SCAMP3 SCFD1 SCIN SCLY SCMH1 SCML2 SCN9A SCOC SCPEP1 SCRIB SDHA SDR39U1 SEC11A SEC16A SEC16B SEC23IP SEC24B SEC31A SECISBP2 SECISBP2L SENP1 SENP5 SEPHS1 SEPTIN11 SEPTIN6 SERPINA11 SERPINA5 SETD4 SETDB2 SETX SFXN4 SH2B1 SH3GL3 SH3KBP1 SH3YL1 SHARPIN SHISA5 SIDT2 SIN3B SINHCAF SIRT5 SIRT6 SKA2 SLAMF7 SLBP SLC12A2 SLC12A9 SLC1A2 SLC22A9 SLC25A14 SLC25A19 SLC25A21 SLC25A32 SLC25A36 SLC27A5 SLC29A2 SLC2A10 SLC2A8 SLC2A9 SLC30A5 SLC35A3 SLC35B3 SLC35D2 SLC35F5 SLC35H1 SLC36A4 SLC37A4 SLC38A2 SLC38A5 SLC38A9 SLC39A5 SLC3A2 SLC41A1 SLC43A1 SLC44A4 SLC46A1 SLC47A1 SLC4A7 SLC5A9 SLC66A1 SLC66A2 SLC66A3 SLC6A6 SLC71A2 SLC7A11 SLC7A6 SLC7A7 SLC9A7 SLC9A8 SLC9D1 SLMAP SMAD2 SMAD4 SMAD9 SMAP1 SMARCA1 SMARCAL1 SMARCD1 SMC4 SMC5 SMG7 SMPDL3A SNAP23 SNAP47 SNAPIN SNRNP70 SNX10 SNX14 SNX15 SNX25 SNX7 SOAT2 SOHLH2 SORBS1 SORBS2 SOS1 SP110 SPAG5 SPAG9 SPATA20 SPATS2L SPEN SPINK5 SPOUT1 SPTAN1 SRA1 SREBF1 SREBF2 SRRM1 SRRM2 SRSF10 SRSF2 SRSF4 SRSF6 SS18 SS18L1 SSB SSBP4 SSUH2 SSX2IP ST3GAL6 ST6GALNAC4 ST7 ST7L STAG2 STAMBPL1 STAP2 STARD3NL STAU1 STAU2 STIL STING1 STK17A STK25 STK38L STK39 STK40 STOX1 STRIP2 STX16 STX18 STX5 STYX SUCO SUGCT SUGP2 SUGT1 SUN1 SUN2 SUPT20H SUPV3L1 SURF2 SUV39H2 SUZ12 SYK SYNJ2 SYNRG SYTL3 TACC3 TAF1 TAF15 TAF1B TAF5 TAF9B TANK TAPT1 TARBP1 TARBP2 TARS2 TATDN1 TATDN2 TBC1D22A TBC1D23 TBC1D31 TBC1D8B TBCD TBX3 TC2N TCAIM TCEA2 TCEAL9 TCERG1 TCF25 TCF3 TCOF1 TCP11L2 TDP1 TDRD7 TEAD2 TERF1 TESK2 TEX30 TFDP1 TFEB TFIP11 TFR2 THAP1 THAP6 THEM4 THEMIS2 THPO THUMPD2 TIA1 TIAL1 TIMM8B TIMM9 TINAGL1 TJP1 TM2D1 TM4SF1 TMC6 TMED4 TMED5 TMEM106A TMEM108 TMEM11 TMEM116 TMEM126B TMEM139 TMEM144 TMEM150A TMEM161B TMEM168 TMEM185A TMEM218 TMEM219 TMEM222 TMEM245 TMEM263 TMEM273 TMEM62 TMEM63A TMOD1 TMPO TMTC3 TMX2 TNIP1 TNNT1 TNRC18 TNRC6A TOM1L1 TOR2A TOR3A TP53BP1 TPD52L1 TPD52L2 TPM2 TRANK1 TRAPPC10 TRAPPC2 TREX2 TRIM33 TRIM34 TRIM59 TRIM6 TRIM6-TRIM34 TRIM68 TRIP12 TRMT13 TRMT2A TRMT2B TRMT61B TRNAU1AP TRO TRRAP TRUB1 TSLIG1 TSLIG3C TSPAN17 TSPAN4 TSPO TSPYL2 TTC17 TTC31 TTC7A TTC8 TTF2 TTL TTLL3 TTYH3 TUBD1 TUBE1 TUBGCP4 TUFT1 TUT4 TUT7 TXLNA TXNDC11 TYW5 U2AF1 UBA6 UBAP2 UBAP2L UBE2F UBE2Q2 UBE2W UBN1 UBR3 UBR7 UBTF UBXN2B UCHL5 UEVLD UFC1 UGGT1 UGGT2 UIMC1 ULK1 ULK3 UNC13B UNC93A UPF3A UQCC6 UQCRB URI1 USO1 USP13 USP19 USP3 USP32 USP33 USP37 USP4 USP45 USP48 USP8 USPL1 VAV1 VEZT VHL VIPAS39 VPS11 VPS13A VPS13C VPS13D VPS37A VPS37C VPS39 VRK2 VWDE WAC WARS1 WAS WASHC2C WASHC4 WASHC5 WDR36 WDR45 WDR53 WDTC1 WHR1 WNK1 WNK4 WRAP73 WT1 WWP1 XIAP XPO6 XRCC3 XRN1 XRN2 XRRA1 YAP1 YBEY YBX3 YDJC YEATS2 YIF1A YIPF1 YIPF2 YIPF5 YLPM1 YTHDC2 YTHDF2 YWHAB YY1AP1 ZBTB33 ZBTB38 ZBTB43 ZC3H11A ZC3H18 ZC3H4 ZCCHC10 ZCCHC17 ZDHHC13 ZDHHC16 ZDHHC17 ZDHHC20 ZDHHC4 ZDHHC7 ZDHHC8 ZEB1 ZEB2 ZER1 ZFAND1 ZFAND5 ZFAND6 ZFC3H1 ZFYVE16 ZFYVE19 ZFYVE21 ZGRF1 ZHX1 ZIM2 ZKSCAN3 ZKSCAN8 ZMIZ1 ZMYND11 ZMYND8 ZNF142 ZNF143 ZNF146 ZNF189 ZNF195 ZNF207 ZNF215 ZNF232 ZNF248 ZNF250 ZNF266 ZNF280D ZNF286A ZNF3 ZNF317 ZNF326 ZNF33A ZNF33B ZNF37A ZNF384 ZNF394 ZNF397 ZNF512 ZNF516 ZNF562 ZNF584 ZNF614 ZNF638 ZNF639 ZNF691 ZNF692 ZNF714 ZNF76 ZNF789 ZNF800 ZNHIT3 ZSCAN12 ZSCAN25 ZSWIM7 ZUP1 ZYG11A

Column: supp_gr.241315.118_Supplemental_Table_S1.xlsx-SRSF2-gene_symbol
Caption: Supplemental Material
Genes (782): AAAS AAMDC AARS2 ABCA10 ABCA5 ABI1 ACAA1 ACACA ACAD10 ACADM ACAT1 ACCS ACIN1 ACOT8 ACP1 ACSL1 ADAMTS14 ADD3 AFMID AHCYL1 AIG1 AIP AKAP11 AKIP1 AKR1A1 AKR1C2 ALAS1 ALAS2 ALDH16A1 AMBP AMFR ANAPC7 ANK3 ANKRD52 ANTKMT AOPEP AP2B1 APBB1 API5 APLP2 APMAP ARAP1 ARG2 ARHGEF10L ARHGEF11 ARHGEF12 ARHGEF25 ARID4A ARID4B ARMC1 ARMC7 ARRB2 ASGR2 ASPH ATAD5 ATF2 ATF6 ATOX1 ATP2B1 ATP2C1 ATP5F1C ATP6AP2 ATP6V1H ATXN2 AURKA AURKB AVL9 AXIN1 BABAM2 BAG6 BAZ1A BBLN BCAT2 BCL2L12 BCLAF1 BDH2 BECN1 BIRC5 BMF BMP2 BOD1 BOLA3 BORA BPNT1 BRD8 C12orf56 C12orf76 C1D C22orf39 C4A C5 CACFD1 CALD1 CARM1 CARS1 CASC3 CASP3 CAST CBY1 CCDC138 CCDC150 CCDC183 CCDC25 CCM2 CCNDBP1 CCNJ CD151 CD164 CDC16 CDCA3 CDK19 CDK2 CDK5RAP1 CDK5RAP2 CENPU CEP170B CEP78 CFAP298 CFAP68 CFLAR CHAF1A CHD1L CHD3 CHEK1 CHID1 CHTOP CIP2A CLASP2 CLDND1 CLK1 CLK4 CLN3 CLPTM1L CNIH1 CNKSR2 CNNM1 CNOT10 CNOT11 CNOT8 CNOT9 CNPY3 COASY COG5 COL14A1 COL4A5 COMMD4 COPS7A CPSF6 CRBN CRIM1 CRYZ CTSL CXorf38 CYBC1 DAB2 DAP3 DAPK1 DBF4 DBF4B DBR1 DCAF10 DCAF11 DCAF8 DCTN3 DCUN1D4 DDX3X DEDD2 DENND5A DHDDS DMAC2 DMD DMPK DMXL1 DNAAF3 DNAAF5 DNAJC13 DNAJC19 DNASE1 DNM1L DPH3 DPH5 DPP4 DRAM2 DRC4 DTL DYNC2I2 EEF1AKMT1 EEF1D EEIG1 EFCAB14 EHMT1 EIF2B5 EIF4A2 EIF4B EIF4H ELOC ELOVL5 EMC1 ENAH ENOPH1 ENOSF1 ENTPD5 ESPL1 ETFB EVI5L EXO1 EXOC1 EXOSC1 EXOSC2 F2 F7 FAHD2A FAHD2B FAM13A FAM13B FAM193B FAM76A FANCD2 FASTK FASTKD1 FBL FBLN1 FBXO22 FBXO38 FBXW2 FCSK FDPS FGFR1OP2 FHL3 FIP1L1 FIS1 FLNA FLNB FN1 FNBP4 FNIP1 FXR1 GAK GALE GAPVD1 GAR1 GCAT GCLM GCN1 GDA GGNBP2 GIGYF2 GK GLIS3 GLMP GMPR2 GNB5 GOLGA1 GOLGA2 GOLIM4 GOPC GOSR1 GPBP1 GPCPD1 GRB7 GRIPAP1 GRTP1 GSDME GTF3A GTF3C1 GTF3C5 GTSE1 GUCD1 GUF1 GYPA GYPB HABP2 HACL1 HAGH HARS2 HAUS4 HAUS7 HCFC1R1 HDAC1 HDAC6 HDDC2 HDHD5 HEATR3 HEATR5A HECTD1 HERPUD1 HIBCH HIC2 HIRA HMG20A HMGCS1 HMGN1 HNRNPA1 HNRNPDL HNRNPH1 HPCAL1 HPS1 HSD3B7 HTT HUWE1 HYCC1 IBTK IDH3G IDI1 IFT22 IFT88 IL4R IL6ST IMMP1L IMPA1 INAVA INPPL1 INTS3 INTS7 IP6K2 IQGAP3 IRF1 IRF3 ISOC2 ITGA6 ITGAV ITGB1BP1 ITGB3BP ITM2C ITPA ITPRID2 IVD JAK2 JKAMP KARS1 KAT2B KATNA1 KDM1A KDM5A KHDC4 KIF12 KIF21B KIF23 KIF4A KLHDC10 KMT5C KNOP1 KTN1 LAMTOR3 LAMTOR4 LARS2 LAS1L LEF1 LGALS8 LOXL4 LPIN1 LRP10 LRP5 LRP8 LRRC40 LSM14A LSS LTAP1 LTBP4 LTBR MACROH2A1 MAD1L1 MAGEA12 MAGOH MAMLD1 MAN2B1 MAOB MAP7D1 MARCHF7 MARK3 MAZ MBNL2 MBOAT7 MBTD1 MCC MECR MED13 MED16 MED24 MED31 MEGF8 METTL26 METTL5 METTL8 MFGE8 MICAL2 MICAL3 MITD1 MKI67 MPI MPP1 MPRIP MRPL18 MRPL22 MRPL49 MRPL52 MRPL9 MRPS18C MSANTD3 MSI2 MSMO1 MTMR12 MYBL2 MYD88 MYL6 MYO19 MYO6 MYO9B NAB1 NAB2 NADK2 NADSYN1 NAP1L4 NASP NAXD NCAPG NCK2 NDE1 NDUFAF6 NEDD4L NEMP1 NF1 NFS1 NHLRC3 NID2 NIF3L1 NIP7 NOC3L NOL11 NOL8 NOSTRIN NOTUM NPRL3 NR2C2AP NSD2 NSFL1C NSMF NT5C2 NT5E NTMT1 NUB1 NUBP2 NUMB NUP58 NUP93 NUSAP1 OCRL OFD1 OGFOD3 OGT OPA1 OS9 OSBPL8 P4HA1 PABPC4 PALLD PAM PAM16 PANK3 PANX1 PARL PATL1 PBRM1 PCBP2 PCBP4 PCNT PCYT2 PDCD6 PDE3B PDHA1 PEX16 PEX19 PFDN1 PGCKA1 PGLS PHYKPL PICALM PIF1 PIGF PIGG PIGT PIK3C2A PIK3CB PIMREG PIN4 PITPNB PKN2 PLA2G12B PLAGL1 PLCB2 PLEC PLEKHA4 PLEKHA7 PLEKHM2 PLOD3 PLSCR1 PNISR POLB POLDIP3 POP5 PPIL3 PPL PPP1R7 PPP2R3C PPP4C PPP5C PPP6R2 PPP6R3 PRC1 PRDX5 PRKAA1 PRKAR2A PRMT7 PROSER1 PRPF38B PRPF40A PRPF6 PRRC2B PRSS16 PSAP PSEN2 PTAR1 PTBP1 PTPA PTPMT1 PTPN11 PTPN23 PTS PUF60 PUM2 PVR QKI QSOX1 R3HDM2 RAB11FIP3 RAB35 RAB4A RABEP2 RABGAP1L RABL6 RACGAP1 RAD51 RAD54L RAI14 RALGAPB RALY RAP1GAP RAP1GDS1 RAPGEF1 RBBP9 RBCK1 RBIS RBM14 RBM15 RBM34 RBM4 RBM42 RBM5 RBM6 RBMS2 RC3H2 RCC1 RCE1 RCOR3 RDH11 RETSAT REV1 RFWD3 RFXANK RHEBL1 RHOU RICTOR RIF1 RILPL2 RIT1 RNASET2 RNF40 RNH1 RNPEPL1 RPA2 RPAP1 RPL10 RPRD2 RPS6KB1 RPUSD1 RPUSD3 RRM1 RSRP1 RTKN RYK SAT1 SAT2 SCAF11 SCAMP4 SCARA3 SCD SCML2 SCN9A SEC11A SEC16A SEC24C SEC31A SGSM2 SH3GLB2 SHC1 SIRAL1 SKA1 SKA2 SLC12A4 SLC12A9 SLC19A2 SLC25A16 SLC25A36 SLC2A8 SLC35A3 SLC35F5 SLC39A14 SLC3A2 SLC41A3 SLC44A3 SLC46A1 SLC50A1 SLC6A6 SLC71A2 SLC7A11 SLMAP SMARCA1 SMC4 SMC5 SMG1 SMIM29 SMPDL3A SNAPIN SNX24 SOS2 SPAG9 SPATS2L SPICE1 SPOPL SPOUT1 SPRING1 SPTAN1 SREBF1 SRP9 SRRM2 SRSF2 SRSF4 SRSF6 ST6GALNAC1 ST6GALNAC6 STARD4 STAT1 STK17A STRIP1 STX18 SUGP2 SUMF2 SUN1 SUOX SUPT20H SURF2 SURF4 SYNJ2 SZRD1 TAB3 TAF1 TAF11 TAF1D TAL1 TARBP1 TBC1D23 TBCE TBX2 TCF25 TCTN3 TENT2 TERF1 TEX261 TEX30 TIMM17B TIMM8B TM2D1 TM9SF1 TMA16 TMEM126A TMEM14C TMEM161A TMEM168 TMEM176B TMEM237 TMEM245 TMEM248 TMEM41A TMEM45B TMEM50A TMEM69 TMEM98 TMX2 TNFAIP2 TNFSF9 TNIK TNRC6A TNXB TOP3A TPD52L2 TPRKB TRAPPC10 TREX2 TRIM11 TRIM26 TRIM5 TRIP11 TSEN15 TSLIG1 TSPAN17 TTC33 TTF2 TUSC3 TXNL4A TYW5 U2AF1 UBA2 UBA3 UBA5 UBAC1 UBAP1 UBAP2L UBE2A UBE2F UBE2G2 UBE2J2 UBE2K UBE2R2 UBP1 UBR4 UCHL1 UFC1 UGGT1 UNC50 UPF3A UPF3B URB1 USF1 USO1 USP53 USP8 USPL1 UTP6 UXS1 VCL VEGFA VEZT VHL VKORC1 VRK3 WAC WDHD1 WDR45 WHR1 WWP1 XPNPEP3 YBX3 YEATS2 YIF1A ZC3H11A ZC3H4 ZC3H7A ZCCHC4 ZDHHC20 ZDHHC7 ZMIZ1 ZNF207 ZNF273 ZNF384 ZNF410 ZNF444 ZNF74 ZNF740 ZNHIT3 ZSWIM7 ZUP1 ZYG11A

Column: supp_gr.241315.118_Supplemental_Table_S1.xlsx-SRSF3-gene_symbol
Caption: Supplemental Material
Genes (755): A1CF ABCA6 ABCD3 ABCD4 ABHD18 ACADM ACIN1 ACP1 ADD1 ADPRH AFDN AICDA AKAP11 AKIP1 ANAPC15 ANKHD1 ANKRD12 ANKRD13C AP1AR AP2A2 AP2B1 AP2M1 APBB2 APLP2 APPL2 ARAP1 ARFIP1 ARHGAP10 ARHGAP12 ARHGAP17 ARHGEF11 ARHGEF12 ARID1B ARID4A ARIH2 ARRB1 ASAP1 ASB1 ASB2 ASCC3 ASGR1 ASPH ATAD2B ATF2 ATF7IP ATG16L1 ATG2B ATG9A ATP2A1 ATP5MF ATP6V0A1 ATP6V0A2 ATP6V0B ATXN2 B4GALT4 BAG6 BAZ2B BBS2 BBX BCAP29 BCL2L12 BCL2L13 BCL9L BICRA BIRC6 BLOC1S5 BLZF1 BMF BMI1 BOLA3 BPTF BRAP BRD8 BSCL2 BTN2A1 C1orf50 C20orf96 C22orf39 C8orf76 CACNB4 CAD CALCOCO1 CAMTA1 CAPN7 CAPRIN2 CARD8 CARF CARM1 CARS1 CASK CCDC138 CCDC183 CCDC85C CCDC88A CCNH CCNJ CCNK CCNT2 CCNY CCNYL1 CCT4 CD164 CD46 CDC27 CDCA3 CDK19 CEACAM1 CENPI CEP104 CEP164 CEP43 CEP44 CEP78 CEP83 CEP95 CERT1 CGGBP1 CHCHD10 CHCHD7 CHD7 CHDH CHEK1 CHRNB1 CHTF18 CIAO2A CIMAP1B CKLF CLCN6 CLIP2 CLK1 CLK2 CLN6 CLOCK CLSPN CMTR1 CNNM1 CNNM2 CNNM3 CNOT2 CNTRL COA8 COMMD3 COMMD4 COMMD9 COP1 CORO1B CPED1 CREBBP CRIM1 CRYZ CSNK1D CSNK2A1 CTNND1 DAGLA DAP3 DBT DCAF12 DCAF5 DCLRE1B DDC DDHD1 DDIAS DDX42 DENND1A DENND2B DENND5A DEPDC5 DGLUCY DHRS11 DHX58 DIP2B DIS3 DMAC2 DMAP1 DMKN DNAJC11 DNM2 DOT1L DPAGT1 DPH2 DYRK2 DYRK4 E2F6 E2F7 EAF1 ECHDC1 EHHADH EIF4G3 EIF4H EIF6 ELK1 ELP2 ELP3 EML4 EMSY ENOSF1 ENTREP3 EPB41L5 EPS8L3 ERBIN ERCC1 ERMARD ERMP1 ESYT2 EXOC1 EXOC7 EYA3 FAM135A FAM13B FAM204A FAM53B FANCE FARP2 FARSB FASTK FASTKD3 FBXL4 FBXO25 FBXO38 FBXO4 FCHO1 FCRL4 FDXACB1 FIP1L1 FLNA FLNB FLVCR2 FNBP1 FNBP4 FRAS1 FRYL FXYD5 GABPA GANC GAPVD1 GBA2 GGNBP2 GIGYF2 GIPC1 GLMP GNB1L GOLM2 GPBP1 GSDME GSE1 GSK3A GTSE1 GUCD1 GUF1 HDAC11 HEATR5A HELLS HERPUD2 HIBCH HIPK3 HIRA HIRIP3 HLA-DOA HMGB1 HMGN1 HNF1B HNRNPA2B1 HNRNPD HNRNPDL HNRNPLL HNRNPR HNRNPUL1 HPCAL1 IFI27L1 IFT38 IGF2BP2 IL4I1 IL6ST ILF3 IP6K1 IQCB1 IRF3 IRF9 ISCU ITGA2 ITGA6 ITM2C ITSN1 KALRN KANSL2 KANSL3 KAT7 KATNA1 KATNIP KDM1A KDM2B KIAA0586 KIAA1191 KIAA1217 KIF13A KIF1B KIF21A KIF23 KLHL2 KTN1 L3MBTL1 LAMP2 LARP4 LAS1L LAT2 LCOR LDLR LGTN LIAS LIN54 LMTK2 LNX2 LRIF1 LRIG1 LRP8 LRRC28 LRRFIP2 LSM14A LTA4H LTB LUC7L LUZP1 LY75 MACC1 MADD MAGI1 MAP3K3 MAP3K4 MAP3K7 MAP4 MAP4K4 MAP7D2 MAPKAPK5 MAPT MARK3 MAX MAZ MBNL1 MBNL2 MCRS1 MCTP1 MED14 MED16 MED31 MEF2B MEI1 METTL1 METTL14 METTL5 MGA MICALL1 MIGA1 MINDY3 MIPOL1 MLLT10 MLXIP MMAB MMACHC MOCS1 MORF4L2 MOSPD1 MOV10 MPHOSPH9 MPI MPZ MPZL1 MPZL3 MR1 MRI1 MRPL22 MRPS18C MRRF MRTFA MSL1 MSMO1 MTF2 MTFP1 MTIF3 MTMR12 MTRR MXRA8 MYCBP2 MYEF2 MYO19 MYO5A MYRF NAA60 NAE1 NAP1L4 NAV2 NCAPG NCAPG2 NCOA6 NCOR1 NCOR2 NDC1 NDST1 NEO1 NFE2L1 NGEF NGLY1 NINL NOL8 NR1H3 NT5C3A NUDT1 NUMB NUP42 NUP54 NUP58 NUP62 OBI1 ODF2L OFD1 OGFOD3 OGT ORC3 ORMDL2 OS9 OSBPL10 OSBPL3 OSBPL9 OXA1L P2RY10 PABPC1L PABPC4 PARD3 PARM1 PARP2 PATL1 PCBP2 PCK2 PCM1 PCNX3 PDCD10 PDCD6IP PDLIM5 PEDS1 PEDS1-UBE2V1 PEX2 PGAP2 PHACTR2 PHC3 PHF21A PHF3 PIAS2 PIBF1 PICALM PIGA PIGF PIGQ PIGT PIKFYVE PIP5K1C PISD PKM PLCB1 PLD1 PLEKHA1 PLOD2 PLPP1 PLSCR1 PLSCR3 PML POGLUT1 POGZ POLDIP3 POLL POLR3GL PPARA PPARD PPFIBP1 PPHLN1 PPIL2 PPIL3 PPIP5K2 PPM1M PPP1R7 PPP2R1B PPP2R5D PPP3CC PPP4R3B PPP6R2 PPP6R3 PRC1 PRDM4 PRELID3B PREPL PRKAB2 PRKACB PRKAG1 PRMT2 PROM1 PROSER1 PROSER3 PRR14 PRUNE1 PTBP3 PTCD1 PTK2 PTPN3 PTPRC PTPRS PTS PUF60 PUM1 PUM2 PUS1 QTRT2 R3HDM1 RABL6 RAD51AP1 RAF1 RALGAPA2 RANGRF RAP1GDS1 RAPGEF2 RASGRF2 RBCK1 RBL2 RBM14 RBM33 RBM4 RBM41 RBM4B RBM5 RBM6 RESF1 RETSAT RFFL RGP1 RGS14 RHBDD2 RHOU RIF1 RMND1 RMP64 RNF14 RNF181 RNF31 RNF34 RNF38 RNF41 RNH1 RPP30 RPRD2 RPTOR RPUSD3 RRN3 RWDD1 SAXO6 SCRIB SDR39U1 SEC14L2 SEC24B SEC24C SEC31A SEC61A1 SELENOI SEZ6L2 SGK2 SGO1 SGSM3 SH2B1 SH3GLB2 SH3PXD2A SINHCAF SKA3 SLAIN1 SLAIN2 SLAMF7 SLC12A2 SLC12A8 SLC13A5 SLC15A3 SLC27A5 SLC2A2 SLC2A6 SLC2A8 SLC35B1 SLC37A2 SLC37A4 SLC50A1 SLC67A2 SLC7A6 SLC9A7 SLCO4A1 SLCO5A1 SMAP1 SMARCC2 SMARCD1 SMC6 SMG5 SMPDL3A SNX14 SORBS1 SP110 SP140 SP140L SP3 SP4 SPAG1 SPAST SPEN SPIB SPIDR SPNS1 SPTAN1 SRPK2 SRRM2 SSBP3 STAP2 STAT6 STK40 STX16 STXBP4 STXBP5 SUCO SUGT1 SULF2 SUPT20H SVIL SYNGR2 SYNRG TAF5 TANGO2 TANK TBC1D20 TBC1D23 TBC1D8B TBK1 TBX15 TBX3 TCERG1 TCF3 TENT2 TEX261 TFAP4 TIAL1 TLK1 TLR10 TM9SF1 TMEM11 TMEM116 TMEM126B TMEM127 TMEM131 TMEM144 TMEM161B TMEM64 TMEM98 TMLHE TMTC1 TMUB2 TMX2 TNFRSF19 TNIK TNIP1 TNS4 TOGARAM1 TOM1L2 TOP6BL TOR2A TP53INP1 TP73 TPM1 TRAPPC13 TRIM33 TRIO TRIP12 TRMO TTC8 TTF2 TTI1 UBA3 UBA6 UBAP2L UBE2W UBE3B UBL7 UBP1 UBR4 UBR5 UEVLD UNC50 UNK UPB1 UPF3A UPP1 USF2 USP28 USP3 USP30 USP4 USP53 USP8 USP9Y UTP25 VASH2 VPS50 VPS53 VRK2 WAC WASHC5 WASL WDFY3 WDR13 WDR35 WDR44 WDR45 WDR54 WIPF2 XPO4 XPR1 XRCC3 YAP1 YEATS2 YIPF1 YTHDF2 YWHAZ YY1AP1 ZBTB38 ZC3H18 ZDHHC16 ZDHHC24 ZFAND1 ZFAND5 ZHX1 ZIM2 ZMIZ1 ZMYM4 ZMYM5 ZMYM6 ZMYND8 ZNF121 ZNF146 ZNF207 ZNF226 ZNF256 ZNF260 ZNF266 ZNF317 ZNF337 ZNF33A ZNF341 ZNF384 ZNF410 ZNF614 ZNF638 ZNF692 ZNF79 ZNF800 ZSCAN25 ZW10 ZXDC
